Gene lists read by software from the paper's tables and supplementary files (Rummagene). Names were converted to human gene symbols, whatever the organism studied; row order is not kept.

Genes (53): ANLN ALDH1A1 KIF23 CMA1 PDGFD SOCS3 ID4 MKI67 TNXB KIFC1 FOS TOP2A EGR1 PGR CCDC80 TRIP13 CCL4 JUN SFRP1 GAS1 NR4A3 AKAP12 NGFR FHL1 CENPF UBE2C CXCL12 CCND1 TSPAN7 DCN BTG2 KRT14 MYBL2 MMP11 CEP55 RRM2 NR4A1 MMP2 OGN COL3A1 PKMYT1 IL6 NAT1 C1S SMAD9 CTSG IGF1 CDC20 CCNB1 BIRC5 C7 MAPT TWIST1
Column: ccr-21-2718_supplementary_tables_supp2.docx-2-NeoAI
Caption: Click here for additional data file

Genes (21): ASPM RGS1 TFF1 FGFR3 EGR1 NUSAP1 UBE2C PRC1 NEK2 SUSD3 CCN1 HBA2 HBA1 FOS AGR2 CDC20 FOSB UHRF1 HBB TOP2A DUSP1
Column: ccr-21-2718_supplementary_tables_supp2.docx-2-POETIC_treated
Caption: Click here for additional data file

Genes (7): HBA1 FOS HBB RGS1 DUSP1 FOSB HBA2
Column: ccr-21-2718_supplementary_tables_supp2.docx-2-POETIC_controls
Caption: Click here for additional data file

Genes (150): TEK NEFL CTSG CEP55 LAG3 TNFAIP3 C1R LHFPL6 RORA FGF7 CACNA2D1 DCN CENPF ID1 RUNX1T1 CDC20 MYBL2 GAS1 SMAD3 ZEB1 TNXB KRT5 BMP2 TYMS DPYSL3 MS4A1 DLC1 ADGRA2 CXCL12 ANLN OGN ID4 ZBTB16 SMAD9 CDC6 LIFR JUN CCDC80 E2F1 IGF1 AQP1 C7 MMP11 TSPAN7 ETS1 UBE2T ACTG2 NPR1 KIT UBE2C WNT11 FLNC KRT14 MCM4 CMA1 MMP2 VEGFD IGF1R NAT1 KIFC1 GSN AKAP12 ETS2 NUF2 CNN1 NTRK2 CAV1 ECSCR EMCN TOP2A TPSAB1 HELLS TIE1 CCNA2 CXCL9 CDKN3 SOCS3 MET NGFR FZD7 PROM1 CCND1 COL3A1 SFRP1 WIF1 FOXC1 NR4A1 C1S CHEK1 MYH11 ITGA9 MMRN2 ECM2 FSTL1 FOS CCL4 CCNE2 COL1A1 IDO1 PDGFD TCF4 IL1R1 PKMYT1 JAM2 ITGA8 FHL1 IL6 CCNB1 CCL19 KIF23 FOXM1 TWIST1 STMN1 PDGFRA PTTG1 COL6A6 MS4A2 MAPT CHIT1 MAML2 TNS1 PGR KRT17 NRP1 H3C10 MKI67 THBS4 COL1A2 FGFR1 PLCB4 FGF2 BTG2 TXNIP NR4A3 FYN AKT3 CD274 RRM2 TRIP13 EGR1 DUSP6 ALDH1A1 TGFBR2 ROBO4 TWIST2 BIRC5 DPP4 MAD2L1 EGFR MYLK
Column: ccr-21-2718_supplementary_tables_supp2.docx-4-
Caption: Click here for additional data file

Paper: PMC7612503
